Paper: PMC5517520 (part 52 of 64)
Source: Rummagene, which extracts columns of genes from supplementary tables. Genes are given as human symbols even where the study used another organism, and not in the table's order.

Column: 41598_2017_5960_MOESM3_ESM.xlsx-Supplementary_Table_3-Unnamed_103
Caption: kinase substrates from PhosphoSitePlus6, we generated high, medium and low stringency consensus motifs for **3**  Supplementary Table 3
Genes (780): BRINP1, ABR, SCARF2, NUTM2D, IHO1, CCDC149, NUP62, ZNF276, RALGAPA2, ATRIP, ELP3, ZCCHC18, KRAS, TTN, LINS1, NAALADL2, STRADA, C1orf198, PRR14, ADGRV1, RLF, PHF19, JCAD, SRBD1, SPTBN1, MZT2B, BSN, NKX2-4, AKAP12, PATL2, CUL1, ZNF574, DRGX, MOG, SPATA31F1, GPR149, PRDX3, GTF3C1, ZNF862, CPLANE1, WNT3, PCDH8, SCN3A, ELL, NUMA1, TSPY9, SZT2, MUC5AC, PRR13, RRP1B, UBE2O, ARHGAP10, MYLK3, CELSR2, CELSR1, RASIP1, FPGT, CC2D2B, NCAN, SLC52A1, POM121, RIN3, ROBO3, SLA2, NPAP1, PXK, LILRA4, TUBGCP3, RPGRIP1L, ST6GALNAC5, KCNQ4, TAAR5, KMT2A, CDC20, CCDC187, PRDX4, TEX13D, DDX43, FCHSD1, E2F8, YEATS2, POM121C, COBL, NPPB, RPS6KC1, PPP1R13B, RBMXL3, MBD6, GAREM2, GRIP1, HSF4, CWC27, MCF2, SPATA31A6, CEP97, TAF6L, CRACDL, APC2, FKBP8, PHKA1, PRRC2A, ZBED11, LZTS3, FAM131C, CDH10, APOL6, PIWIL2, CCDC157, LYST, TRIM3, KASH5, SPDYC, SVIL, POLE2, CAMTA2, AARS2, DNHD1, ZBTB37, ESS2, C10orf120, UPK3A, BICC1, PNPLA6, CCDC171, AIFM1, ACOX1, SPPL2C, MAPK1IP1L, ERVMER34-1, CEP350, SYCP2, DCBLD1, SPATA31C1, PCNX1, NRAS, ASXL1, SPATA31A3, SLC12A9, TEX44, NUTM2A, TPR, PPFIA1, MAGEA8, HECW2, AVPR2, KMT5C, SYNPO2, SDR42E2, GPR179, PLS3, UBE2J2, SPATA31A7, PCLO, SF3B2, ZC3HC1, FRS2, CAPRIN2, KIF19, RYR2, PNKP, HCFC1, WDR73, MZT2A, ADRA2C, ZBTB22, MYO9B, FAM186A, RCOR3, ANAPC1, EVL, MORN1, COMMD2, ERI1, NES, CHAF1A, MAGEC2, FHIP2A, SPTBN4, RDX, TCOF1, AADACL4, ZNF831, ERAP1, RABEP2, KMT2D, PRRC2B, CUX1, SPN, KANK4, SNORC, MAST4, SPIRE2, TEX14, GGA3, VCAN, SPEF2, IMMT, EVI5L, TSPY10, MYO5A, RIOX2, FBN3, ICA1, RIPOR1, CHID1, HMGXB3, ZBTB41, CEACAM21, SLC38A5, PLEKHG2, DIS3, EXD3, UMODL1, LPA, TMEM209, PRR36, CP, VPS33B, RP1L1, DENND1A, WBP2NL, CITED2, GYS1, CDCA5, OBSL1, MEF2D, HTRA1, MYO7B, FOXF1, SERPIND1, LRBA, COL28A1, TERT, OR7E24, MAGIX, SPTBN2, RIMS1, ZNF777, LDB3, SON, CELSR3, CCAR2, KCTD12, SPATA31A1, NFAT5, TSPY4, CCND3, CDK16, EPN3, NUTM2B, FOXH1, CTPS2, CTNNA3, IGDCC4, GRIP2, SLC35H1, DGKB, KCTD19, ARPIN-AP3S2, U2AF2, ATAD2B, ZFP92, ARID1B, BIRC6, TSPY3, SLC26A11, ARHGAP12, ZSCAN10, MAGEE1, ZC3H18, PRRC2C, USP6NL, NEIL2, KAT6A, MACF1, ZFAND2B, ATP6V1G2, FGFBP2, TNS1, SUSD6, BIN2, ARRDC1, LRWD1, ODAD3, TMEM198, KCNH4, CNTNAP3B, ZNF628, GAK, CMPK2, ADORA2A, TJAP1, PEX26, RANBP2, DHX58, CALHM3, FNDC3A, NUP50, KLHL40, NIBAN3, LYG1, ARAP3, FIGNL2, PLCH2, TSPY1, KRT16, MDGA1, SEMA6D, ARHGAP5, DNAH10, TET3, PDGFC, B4GALNT4, FBLN2, TTF2, JUND, GGN, FREM2, ADRB3, FAM221A, ARMC8, ELAVL1, PDE8B, MRPL27, DACT2, INO80D, DICER1, MTTP, KIF1C, DIS3L, NECTIN4, ZZEF1, FXN, DISP3, TSPY2, NIPAL4, STAT4, ZC3H14, TSPOAP1, PPP1R10, UGGT1, PIEZO1, TCERG1L, SPATA2L, CCDC74A, RBL2, HTR6, NUTM2E, ZNRF4, QSER1, DNAJC5, RNF145, TCEA3, SLITRK5, USP35, KDM6B, NACA, CDH7, LAMA4, ZHX3, KMT2E, EGR4, CD177, MEGF8, RASGRF2, FANCM, EIF4A2, KATNIP, CPN1, MMP25, PAK6, TRIM9, CCDC62, NUTM2F, ADGRG6, NCAPG, ZBTB7B, EWSR1, RFFL, FIZ1, GCN1, EPX, COL15A1, SDK2, GBP5, RGPD8, CCDC191, SEMA6B, TIGD5, NFYC, BCORL1, PRDX1, MUC5B, TTYH2, KIF7, SETD1B, FHOD3, PLA2G2C, XPC, MDC1, VWDE, CEP192, NPHP3, SH3BGR, SETBP1, IMPA1, OTUD7A, ADAM17, CYP17A1, PDZD8, MICALL1, CACTIN, SLC41A3, GDF9, SI, ZC3H7A, TRIM42, BUB1B, COL5A3, HIVEP1, ZYX, ZNF703, A1BG, CARMIL3, OSCP1, TAF6, CNTNAP5, FNDC1, SHANK1, AFF1, INSM1, SIRT5, SLC6A17, EVPL, MAPK15, SPEG, PCIF1, SV2C, HOMEZ, CHGB, AKAP6, EHBP1, RNF19A, DMRTA2, EHBP1L1, ASIC4, MARCKSL1, MUC3A, UBXN7, FOXD3, IRGC, ATOSB, PHEX, DSCAML1, SLC25A18, SIX2, VEZF1, RNASEL, GFOD2, TOP2A, SPOCD1, DDX51, ENPP7, MED26, ZFHX3, POU2F1, C17orf100, CTRL, UROD, OR1L3, MUC6, GLTPD2, TSPYL4, ARPIN, KCNU1, RBP3, ARID4A, GOLGB1, KMT2B, FNDC11, SKOR2, TULP4, TRMT61B, DISP2, SH2D3A, RAPGEF2, FAT2, KIF26A, DPP3, PHC3, TMEM132A, ARID5B, STPG3, IMPG2, FHOD1, RBM5, SEC24B, ZNF827, EFCAB7, MAP7D1, DPEP3, GLI1, MON2, ATP12A, SPATS1, SCRIB, CDCA2, GOLGA8A, IRX4, GMIP, MGA, TMOD1, PODXL2, WDR35, GATA6, PPP1R15A, NUTM2G, ZNF135, SRRM3, ZBTB46, PDZRN3, FAM90A1, MAML1, TRIM24, DYNC1LI1, FSD2, FOXL1, CAMSAP3, IQSEC1, LRFN3, TCHHL1, DLG1, LMNA, PPIP5K2, FAM193A, ISLR2, NEFM, ZNF511, SDK1, DAG1, FCAMR, APBB2, PDZD4, GRID2IP, SGSM1, CACNB1, TMEM87A, LRP3, CEP55, STXBP2, TBC1D15, SAG, RPRD2, DNMBP, CHADL, CDKN2AIP, PLEKHG4B, RALGDS, FBXO46, PIGR, DOP1B, ZC3H7B, TASOR, TBX21, CREB3L1, TSLIG3C, SH2B3, SNX17, HOMER3, GMEB1, DDX11, SAXO6, PDZD2, MPPE1, DBH, DSCAM, EMILIN3, ADAT3, SEC31A, WDR90, NRTN, LRRC41, PHKB, NPL, ZNF219, PCED1B, DNAJA2, KIF21B, WDFY3, TREML2, KRABD3, FAM186B, EFCAB6, TBC1D10B, CARD14, ENTREP3, IRF3, RAD54L, EBF2, TCAIM, CLPTM1, LRRC47, CNTN5, ELF4, RNF10, CDK17, STRA6, MUC19, DDX53, CYP4A22, KCNC4, ATG14, HYAL3, NEB, DLC1, SHANK3, ERGIC1, NOTCH2, SFMBT2, SRCAP, MYOZ1, JUN, RAB44, IL16, ZFPM1, PLEKHG3, ITPRID2, ZRSR2, RIOX1, SYNE1, CACNA1G, FASTK, PAPOLA, PLCD3, SHOX, ZNF142, STH, ITIH6, SPRY1, MTSS1, MCTP1, PLXNB1, DCAF4L1, PAK1, SPATA31C2, ACTR5, SEZ6L, PMEL, RGS12, SOX4, KANK3, URB1, MUC16, GOLGA8B, HDAC5, B4GALT3, CYREN, CYP20A1, BCAM, MAP2, CD2BP2, PGS1, USP28, RNF115, CDK12, SLC10A4, IRS1, TRIM15, HLA-E, MYO15A, CD68, CFAP74, CASS4, AZI2, YIF1B, SBK3, HJURP, VIPR1, USP24, BICDL2, NUP153, C16orf96, ARHGEF18, DGCR2, LSM14B, SHROOM1, RUSC2, XAGE3, CEACAM4, ADAMTS14, CABIN1, UXS1, FAM90A22, WNK1, ODF2L, CEP135, TRAF3IP2, TLE4, FN1, CARHSP1, OPN1SW, CHD4, RGPD5, SPATA31A5, C7orf57, SFSWAP, LMTK1, NFRKB, GPRIN2, CEP120, FHDC1, PCNT, SLX9, SP100, JUNB, SPIRE1, PRDX2, SPRYD4, SNRNP200, UBP1, LONP1, ROS1, TMPRSS11E, PTHLH, GFRA3, HOXA3, MET, SPATA31F3, NLRP3, SIPA1L3, MSS51, PROSER3, HAP1, MAGEL2, CHFR, SLC25A24, LILRB5, GRAMD1A, DCHS1, COL19A1, PTPRS, DDX17, COL20A1, WNK2, ATN1, PHLDB1, SHC1, PARP9, EGR1, EIF4A1, SNPH, NCOA2, IL20RA, CCDC87, ANKS6, DDX5, CCDC74B, DLGAP4, KCNAB1, VIT, COPB2, MADD, MRTFB, CEP126, JAK1, CCDC22, YTHDC1, SPEM2, ABCG5, BOD1L1, CNBD2, RTKN, LTA, HILPDA, TMEM8B, FGD1, PDZD7, IGSF6, TMEM253, NRCAM

Column: 41598_2017_5960_MOESM3_ESM.xlsx-Supplementary_Table_3-Unnamed_104
Caption: kinase substrates from PhosphoSitePlus6, we generated high, medium and low stringency consensus motifs for **3**  Supplementary Table 3
Genes (8): ELMOD3, PGA3, PAK1, PAPSS1, PGA4, PGA5, CYP4A22, CNTNAP1

Column: 41598_2017_5960_MOESM3_ESM.xlsx-Supplementary_Table_3-Unnamed_105
Caption: kinase substrates from PhosphoSitePlus6, we generated high, medium and low stringency consensus motifs for **3**  Supplementary Table 3
Genes (11): ABRAXAS2, OTUD7A, SHC3, WHRN, PTK2, DRICH1, TBC1D9, OTUD7B, B3GALT4, FGD5, ARHGAP12

Column: 41598_2017_5960_MOESM3_ESM.xlsx-Supplementary_Table_3-Unnamed_107
Caption: kinase substrates from PhosphoSitePlus6, we generated high, medium and low stringency consensus motifs for **3**  Supplementary Table 3
Genes (25): DCUN1D3, USP47, FRAS1, NEMF, FER, GPI, TDP1, STAT3, ACTR1B, TENM2, DCUN1D4, DPH1, SMARCAD1, CD2BP2, ACTR1A, CTNNB1, FLT1, TNKS, MYO5B, GBX1, GRIP2, USP43, ARAP2, DCUN1D5, AFF1

Column: 41598_2017_5960_MOESM3_ESM.xlsx-Supplementary_Table_3-Unnamed_108
Caption: kinase substrates from PhosphoSitePlus6, we generated high, medium and low stringency consensus motifs for **3**  Supplementary Table 3
Genes (14): NSF, BCR, DAAM2, SH3TC2, FES, TEX44, GADD45A, DPYSL2, PECAM1, CREB3L1, MAML3, DPYSL3, CRMP1, WDFY3

Column: 41598_2017_5960_MOESM3_ESM.xlsx-Supplementary_Table_3-Unnamed_109
Caption: kinase substrates from PhosphoSitePlus6, we generated high, medium and low stringency consensus motifs for **3**  Supplementary Table 3
Genes (19): ACACA, DPP8, NAGLU, TSEN2, KIZ, TRPM8, H4C1, OXA1L, RABAC1, RFX6, FAM194C, PCDHAC2, TBC1D5, ACACB, ASH1L, SLC6A8, PSMD10, FGFR4, FGFR1

Column: 41598_2017_5960_MOESM3_ESM.xlsx-Supplementary_Table_3-Unnamed_111
Caption: kinase substrates from PhosphoSitePlus6, we generated high, medium and low stringency consensus motifs for **3**  Supplementary Table 3
Genes (13): PTEN, GALNT18, RPS6KA3, CTNNB1, FGFR3, STAT1, TMEM120A, TTN, CST8, SFRP1, JUP, LRRIQ1, RO60

Column: 41598_2017_5960_MOESM3_ESM.xlsx-Supplementary_Table_3-Unnamed_112
Caption: kinase substrates from PhosphoSitePlus6, we generated high, medium and low stringency consensus motifs for **3**  Supplementary Table 3
Genes (62): SLC2A11, DSG4, ELOA, PTK2, PIWIL4, CTNND1, VCAN, GCK, PIP5K1A, AIDA, MRPL45, SDHA, ERG, KAT6A, SUPT16H, HCLS1, PIR, DDX17, CCDC120, ACTR10, PIP5K1C, DST, ATP6V1A, CSNK2A1, MEPE, CSNK2A3, PGM3, FILIP1, ARHGEF18, TOMM70, KMT2A, TTYH1, MUC16, CFAP61, PSMD11, COXFA4L2, FEM1B, TFIP11, DAGLA, KAT6B, ZNF326, CNR1, PIEZO2, GRID2IP, PDZRN3, TRIQK, MSH2, HOXD3, SLC3A1, COL11A2, ACO2, CSNK2A2, AUTS2, GABRG3, CD3G, BCOR, COL6A3, TMEM255B, ZMAT1, CTSZ, SNX25, UNC13C

Column: 41598_2017_5960_MOESM3_ESM.xlsx-Supplementary_Table_3-Unnamed_113
Caption: kinase substrates from PhosphoSitePlus6, we generated high, medium and low stringency consensus motifs for **3**  Supplementary Table 3
Genes (19): CSF1R, FLT3, COL6A3, MBD1, C1QTNF1, SHC2, PGAP6, TYMS, ZNRF4, PDGFRB, NAPRT, ZNF831, PDK1, AHR, SASH1, TRA2B, DOCK8, RRM2, SARAF

Column: 41598_2017_5960_MOESM3_ESM.xlsx-Supplementary_Table_3-Unnamed_115
Caption: kinase substrates from PhosphoSitePlus6, we generated high, medium and low stringency consensus motifs for **3**  Supplementary Table 3
Genes (86): SACS, SPSB3, LTBP4, NEMF, NRCAM, NEDD9, C1GALT1, SEMA7A, SNX29, CNOT1, CBL, MAGI1, GRHPR, GALNT7, LRIG2, LAMA4, LYVE1, OTUD7B, REPS1, LAMB1, EWSR1, INO80C, TDRD15, STARD9, SH2D7, SOX11, ZNF583, RAD51AP2, SEC24A, P3H3, PTK7, PCNX3, CNTNAP3B, CBR4, UFL1, ADSS2, SCML1, PIGR, CFAP58, PRRC2B, USP4, RFESD, MAP3K4, PRPF8, ACD, CLASP2, COPS9, OTUD7A, SLITRK2, VIRMA, EFS, SEC24B, SRF, SKAP1, NBAS, ATN1, ORC2, DDX3Y, FAM131B, FYB1, SBK2, FGD6, EYS, AP4M1, SF3A3, TOM1L1, NAP1L5, KCNB1, SPATA2L, DCP2, CD19, PHTF2, KMT2C, PDE4DIP, TEP1, CLASP1, FANCM, POLD1, DBNL, PRRC2A, B3GALT4, NDUFAF1, ZNF428, RNF128, DOCK8, KIF9

Column: 41598_2017_5960_MOESM3_ESM.xlsx-Supplementary_Table_3-Unnamed_117
Caption: kinase substrates from PhosphoSitePlus6, we generated high, medium and low stringency consensus motifs for **3**  Supplementary Table 3
Genes (46): MUC3A, ZNF106, TDRD15, MUC22, EVX2, PODXL, CTTNBP2, MYCBP2, CACNB4, SRGAP1, VSTM1, AHDC1, RGPD4, GALR1, FER1L6, RGPD5, KLF12, CBS, ELF2, USP31, COL21A1, MYO15B, RNF186, SNAP91, RGPD3, RHO, FBXO38, GORASP1, POLK, KIZ, NUP214, PSG2, RGPD8, PACS1, SRGAP3, STAG2, CRYBB1, UNC5D, RGPD2, IQSEC3, ST20-MTHFS, RGPD1, DUSP10, EPAS1, NRG1, DACH1

Column: 41598_2017_5960_MOESM3_ESM.xlsx-Supplementary_Table_3-Unnamed_118
Caption: kinase substrates from PhosphoSitePlus6, we generated high, medium and low stringency consensus motifs for **3**  Supplementary Table 3
Genes (567): CABIN1, SUCO, CEP192, GLI2, ZMYND8, NIPBL, WNK4, NKAP, TTN, MAP3K1, HSPB7, RASL12, OBSCN, MRTO4, ROBO1, ASXL1, FNDC3A, RALGDS, CHIC1, NPHP1, NKX6-1, MPRIP, MINDY4, COL12A1, CFAP20DC, STIM2, CACNB2, MAST4, CLASRP, KIAA2012, NRG2, IFFO1, DCAF8, PML, CAVIN4, TRIP12, PATJ, CD2BP2, MTOR, MPDZ, C19orf33, NCKAP5, CCDC97, PIP4K2C, DSPP, IFT57, DHX16, TMA16, KATNB1, PPIF, TASL, CHD9, FAM133B, NUPR1, KIF17, BOP1, JMJD6, NCOR1, ABLIM2, RFWD3, EVA1A, ZNF865, RBMS1, CDCA7L, NFE2L1, SLC22A24, NRXN2, TBC1D30, MBTD1, PLEKHG4B, FAM133A, DACT2, NOL4L, UBTFL1, ZFP36L1, FAN1, NRBP2, MED13, PRG4, LSR, E2F8, CTDP1, ZNRF3, GTF2F1, KIF21B, SACK1D, NRIP1, EAPP, PRICKLE3, RIPOR1, PPP1R37, BCL9L, TULP2, PPP1R12B, ZNF142, KIAA0232, MAGEA9, RTF1, DENND2B, SETD1A, EAF1, INSM2, RNF103, MEPE, GTF2A1, MED4, SYN2, CEBPZ, EAF2, CLASP1, MAGEC1, PHRF1, AFF1, PHLPP2, NR3C2, PHACTR1, BRPF1, IRF2BPL, TSC22D2, VRK3, EEF2K, REM2, HECTD4, ICAM5, RELCH, LOXHD1, MBD5, SLC38A12, LPA, MYNN, ZNF311, WASHC3, ARHGAP33, ZBTB45, MUC16, CFAP97, ASPH, CFAP157, EPHB6, PDZRN3, CCKBR, GCC2, ARHGAP32, BRD4, HNF1A, GTF2IRD1, NR1D1, DCAF4, KBTBD6, AHNAK, TNRC18, TCF15, BCS1L, CENPB, CYLC1, BRD3, TIAM1, CCPG1, ZNF473, CUL4B, BCL6B, CTTNBP2NL, CHD5, TAF1, ZHX1, CLSPN, NAP1L3, MYBBP1A, MLLT3, KLHL1, DNTTIP2, SANBR, IBSP, PTPRC, REXO1, RBMXL1, ZFYVE16, CPEB1, KRT16, IGSF21, UBE2E3, CDH3, LRRFIP1, FAM193B, DHX57, TTLL7, SALL1, WDTC1, DEPTOR, SRRM2, NRG3, COP1, NFATC2IP, HOXD4, LMTK2, SETDB1, PARD3, NAV2, ALMS1, NOLC1, GPATCH1, PPARGC1B, BRDT, RBM8A, FN1, RREB1, TJP3, FBXL19, BLTP1, SPEN, DCLRE1C, ATRX, AEBP2, EMSY, ZNF469, SHQ1, IL9R, HHLA1, ANK3, GSE1, HEATR5B, G3BP2, PDS5B, MDM2, ZDHHC7, DBNDD2, KIF13B, DMP1, RTN2, CD44, LRBA, DENND2A, TENT4A, USP34, NANOS1, BAZ2B, MAST2, PIAS4, MDC1, PSME3IP1, MAGEC3, OTOF, RAI1, RANBP10, WBP11, CCSER1, CARD6, RNF157, KIAA1671, GLI3, EFCAB3, PDZRN4, USP1, DCAF4L1, KMT2A, PNISR, SFMBT1, GAD1, ZNF777, EIF2AK2, POMC, SETD2, GPATCH2, CHD7, ZSWIM8, MUC3A, UBTF, NOPCHAP1, DLG5, NOL8, KLF9, AMBRA1, SP4, OLIG2, SOX4, CDC25B, AFF4, VASP, ZNF267, IFT46, SLF2, GPBP1, MADD, RUBCNL, BRWD1, ZBED4, SGCZ, SKIDA1, PLEKHH2, LMTK1, FHOD1, JHY, DACH1, PER2, RLIM, RNF111, HSPG2, FOXC1, KIF21A, SDE2, PPP1R3A, NKTR, NOM1, PPP1R26, EDRF1, CLNS1A, CBX2, VCP, SNAPC4, TCOF1, SUPT5H, NAV3, DCAF8L2, ATXN7L1, SOX11, XPO6, CCDC93, MLLT6, PPFIA4, VPS35L, ULK1, NHSL2, BACH1, TDP1, DYRK1A, USP47, RNF126, RTTN, PAGR1, BTG3, LINS1, MAGEB16, ARID4B, HRC, ATAD2, CHL1, SOX12, SPATA31G1, PRDM2, BRAF, OSBP, BAHCC1, ERCC5, CEP295, MBTPS2, ARMCX1, SETD5, MEX3C, PTCD3, ICE1, RMDN3, PDLIM3, MUC21, CACNB1, NRBP1, CD6, PDE3A, S1PR3, DGKH, FIP1L1, ZCCHC17, ZBTB4, THRAP3, USP24, CWF19L2, TBC1D2B, TTC14, JCAD, CHD1, KIAA0586, MUC4, SPACA1, CAAP1, GAK, SHTN1, AGTPBP1, MUC20, KDM6B, SPRED3, MYO9B, TONSL, UNC93B1, MEIOSIN, SBNO2, KANK4, MUC19, XIRP1, FAM171A2, RRAD, ZGPAT, STK24, BHLHE22, KRABD3, XKR5, MDN1, TECPR2, TBX3, NBEA, NOB1, RIOK3, ANAPC15, CACNB4, STYXL1, SMARCAL1, NAF1, ACSBG1, ZFC3H1, ABI2, EIF1AD, FNIP2, TAF7, ONECUT2, GCNA, PSIP1, CSRNP1, AKAP12, ITCH, KCNE4, RALBP1, MCF2L, CALCOCO1, PPRC1, TSHZ3, PLEKHG3, MAST1, RSF1, LTBP3, CCDC82, PPP1R12A, SREBF2, FAM193A, FAM120A, MICAL2, ANKRD11, FNBP4, ATN1, TBX15, ERICH2, DRC1, OLIG1, MYC, GPALPP1, AFF3, RNPS1, SIX4, ANKRD62, ASXL2, UNC79, BRINP3, DACT1, NLRP13, MUC17, CASS4, CWC22, AKT1S1, HIVEP3, STAG2, SLX4, MED1, SALL2, PRR13, LRFN2, MEX3B, KCMF1, GCFC2, ATP6V0A4, EDC4, KAT7, CRTC2, POU6F2, ROBO2, KRI1, ADARB2, RBMX, PEX5L, CHD2, STK26, PIK3C3, TSGA13, AFF2, CETP, NHLRC2, PLCE1, TRIM45, CASQ2, EBNA1BP2, KCNMA1, E2F4, DLGAP4, MYBPH, AP3B2, ACKR1, CATSPER2, SPRY4, MAP1A, HEG1, CUL9, JADE1, ZCCHC10, ADAM32, DMXL2, COIL, ZNF550, GANC, TMEM40, SRRM1, MUC12, UTRN, CDCA7, CNTLN, SP3, PDZD9, RYBP, PROCA1, MTUS2, RAP2A, RAP1GAP2, TRIM56, ATXN7, IFNAR1, BRWD3, ATG2A, PPIG, MDM4, HP1BP3, ACIN1, KANK1, SHE, ANKRD17, AP3B1, SLTM, CDC40, PLEC, HCFC1, POU4F2, EGR1, SETD1B, MTERF4, ANKRD13B, DCAF5, UBR5, CIRSR, ARL6IP4, GTF2E1, DCAF8L1, ZRANB2, PNN, IRS1, MLLT1, SIDT1, PGBD4, HDGFL2, UTP25, CHD8, RSRC1, TNKS, SYNE2, HIRIP3, ZBTB17, TRIM44, PRKD3, VILL, XPC, BRD2, NUFIP2, EPB41L2, DOP1A

Column: 41598_2017_5960_MOESM3_ESM.xlsx-Supplementary_Table_3-Unnamed_119
Caption: kinase substrates from PhosphoSitePlus6, we generated high, medium and low stringency consensus motifs for **3**  Supplementary Table 3
Genes (27): LUC7L, GRP, ZRANB2, ARHGAP9, TNIK, BRMS1, MUC19, SMTN, CCNL1, ADGRG4, NDRG1, UBE2S, CARMIL1, CGNL1, MAP3K20, SREK1, MUC16, FNDC1, ARK2N, CEP350, CHRM1, FAM193B, HIVEP3, SPECC1L, CLEC16A, GOLGA8A, PPP1R12B

Column: 41598_2017_5960_MOESM3_ESM.xlsx-Supplementary_Table_3-Unnamed_121
Caption: kinase substrates from PhosphoSitePlus6, we generated high, medium and low stringency consensus motifs for **3**  Supplementary Table 3
Genes (14): MN1, METAP2, GRK5, CATSPERD, ARID1A, DACH1, TENT4A, ADRB2, KCNMA1, GRK6, ECM1, ZSWIM6, PICALM, PITPNM2
